Source: Rummagene, which extracts columns of genes from supplementary tables. Genes are given as human symbols even where the study used another organism, and not in the table's order.

Genes (6): EZH2 SETD2 ATRX ARID1A H3-3A DAXX
Column: v1.xml-Table_1-Protein

Paper: PMC11631670
